Paper: PMC4976367
Gene lists read by software from the paper's tables and supplementary files (Rummagene). Names were converted to human gene symbols, whatever the organism studied; row order is not kept.

Column: srep31159.nxml--mRNA
Caption: cells and GAPDH was used to correct for expression56. Primer sequences are shown in **Table 1**  Primer sequences used for PCRGAPDHTNFIL-6IL-10GM-CSFIL-12p40IL-23p19IκBαIFNβHO-1
Genes (6): GAPDH HMOX1 IL10 IL23A IL6 TNF
